Source: Rummagene, which extracts columns of genes from supplementary tables. Genes are given as human symbols even where the study used another organism, and not in the table's order.

Genes (11): ATP5PF C2 C3 C4A C5 C7 F2 F3 F5 F7 SI
Column: fncel-15-656832.nxml--Nbiol_code
Caption: cryostat (Leica CM1850). The cases used to carry out this study are shown in **Table 1**  Study cases used according to pathological conditionC2C3C4C5C7F2F3F5F6F7SIS2S3S6S10AlA2A3A4A5

Paper: PMC8136516
